Paper: PMC11094582
Gene lists read by software from the paper's tables and supplementary files (Rummagene). Names were converted to human gene symbols, whatever the organism studied; row order is not kept.

Column: Supplementary_Data2.xlsx-target_df_nm20200323-Table_SI_The_list_of_genes_included_in_our_panel
Genes (464): EREG SOCS6 RIT1 FOXK2 SOCS1 CSF3R AREG CRKL RAD52 ETV6 SMAD4 FLT1 FANCB CTCF B2M IRS2 MDC1 PRSS1 RAD21 HIF1A KMT2C STAT3 RET KRT15 AURKB HRAS ERCC1 CDK4 PBRM1 FGFR4 UGT1A1 ASPH CDKN2A MYD88 MED12 HMGA2 FLT3 EPHA7 BMPR1A FAT1 KRT5 SS18 ATR TET2 SDHD KDR EXT1 GSK3B ACVR1 TFE3 CD79B PDGFRA TMPRSS2 AR ERBB3 GMEB1 FOXM1 CDKN1B ERCC3 NPM1 CCND3 ETV4 PRKN AKT3 ABRAXAS1 PIK3CA ESR1 CUL3 CCND2 CD274 HNF1B KMT2B MTOR FGF19 NOTCH1 ERG GPRIN2 MST1R FOXL2 EPCAM TSC2 ALK MLH1 PPP2R1A GATA6 KCNJ5 CHEK1 MSH6 BRCA1 CDK6 PRDM1 ERCC4 ANXA5 NUTM1 INPP4B EPHB1 CSMD3 ADH1B GNA11 ARID1A IDH1 RNF43 TSPAN31 ELAC2 IKBKE MAX JAK3 BRAF KDM6A KLF4 GLIPR1 MUTYH RBM10 RARA REL STAG2 U2AF1 RAD51D PALLD CYP19A1 SYK CEBPA CREBBP DDR2 PAX3 SDHA MYCN NOTCH3 EP300 PGR CARD11 JAK1 CBLB CXCR4 JAK2 TBX3 NF1 HOXB13 ERCC2 RPTOR POLD1 MAP2K2 GATA2 ZNF717 RNASEL CDK8 TOP1 SELL MSH2 PTPRD ZNF750 LATS1 TRAF1 TGFBR2 KDM5C ETV1 FGF2 TYMS SRSF2 AURKA TP53 ATM CCL18 CADM2 CHEK2 AXIN2 DOT1L BUB1 ERBB4 BCL6 SRD5A2 GATA3 PSME2 PIK3CB LRIG3 PDGFRB ABL1 LATS2 FOXP1 KRAS JUN PMS2 ZNF367 MAPKBP1 ERRFI1 DDX3X PLCG2 BCL2 BCORL1 PREX2 WRN KLLN TET1 IGF2 CHD4 NUP93 MITF FGF6 BCOR CCNE1 MAP2K1 PTPRT VEGFA CDKN1A NTRK3 HSD17B3 NTRK2 CDKN1C SOX2 BRCA2 FLCN MYCL FOXA1 FGFR3 FGF8 FBXW7 DICER1 FGF1 TNFSF8 IFNLR1 FUS RHEB GEN1 FUBP1 FGF23 ACTL6A EXT2 NFKBIA RIF1 ROBO2 PDCD1LG2 KRT14 CSF1R PRKACA FGF7 CBFB GNAQ CASP8 ERBB2 FGF5 SLX4 AKT1 ROS1 NKX2-1 PZP EED TNFAIP3 SETBP1 BRD4 RB1 NSD1 FANCI CDC73 MTUS1 HDAC2 GK5 MEF2B SPEN TSC1 STK11 PARP1 CCND1 PTCH1 HGF SPOP IL7R PLAUR CDKN2B CAPN2 RICTOR ESR2 TNFRSF19 VHL ASNS PTEN RAD51 GAB2 CD79A FANCL MDM4 CDKN2C H3-3A EWSR1 BCL2L1 WAS NOTCH2 ZBTB16 PRKACB CYLD TNFRSF14 SRC GREM1 DDX51 MAPK1 CRLF2 NR4A3 SMAD3 RAF1 FBN3 MRE11 IFNL2 KIF1B SDHAF2 LYN XPO1 RECK RSF1 DDIT3 MLH3 HSP90AA1 PTN ERCC5 SETD2 MAPK3 YES1 GLRX NF2 INHBA EPHA3 MEN1 MYOD1 RECQL MSH3 CDK12 NRG1 APC SUFU SDHB LMO1 PAX5 MET SMO FGF4 FGF9 RAD54L SDHC PPP2R2A EPHA5 KEAP1 AXIN1 BRIP1 YAP1 PIK3R1 CIC FGF3 RECQL4 BRD2 SOX9 PRKAR1A NAB2 ATRX HSD3B2 AKT2 PIK3CG ASXL1 HJV RAD50 RHBDF2 MYC NCOA3 PDCD1 CTNNB1 GLI1 BARD1 CFD ARID1B SMAD2 POLE KMT2A RAD51C SF3B1 PPIB PAX8 PTPN11 DNMT3A PIK3R2 CDH1 FGFR2 FANCA EZH2 CNTNAP5 PIK3CD TERT DAXX IKZF1 MCL1 NFE2L2 NBN IGF1R NOVA1 RUNX1 SUZ12 AMER1 PAK1 AXL EGFR LRP1B GPER1 SMARCA4 EPHA2 KDM5A BLM PLIN2 RAD51B CAMTA1 GRIN2A PIM1 FGF10 PALB2 MDM2 TPMT BCL2L11 IRF4 BTK FLT4 RILP FOXP2 SYNE1 PCBP1 ARAF SH2B3 FANCC SPINK1 ALDH2 MPL MAP3K1 RHOA HNF1A PDGFB NTRK1 TENT5C PAX7 PMS1 NRAS BAP1 SETD7 SULT1A1 FH KIT GEMIN6 SMARCB1 PDPK1 SHOX LARP4 CBL KMT2D SBDS ARID2 LBR WT1 CACNA1C TMEM127 FGFR1 TSHR RAC1 PRKCI IDH2 GNAS GATA1 CALR RPS6KB1 MAP2K4 FANCG MKI67

Column: Supplementary_Data3.xlsx-Sheet1-Unnamed_1
Genes (46): CREBBP SYNE1 ELAC2 KIF1B RILP KMT2B NUTM1 ATR CDKN1A RHBDF2 CYLD KMT2C CACNA1C NRAS PAX7 HGF DDX51 ALK EGFR RNF43 VEGFA ERCC1 BCL6 ASXL1 BLM FUS FGFR3 GRIN2A NTRK2 RET EPHA7 HIF1A BCOR NPM1 PMS1 ZNF717 NOTCH2 CHD4 FAT1 FUBP1 LRP1B WT1 BRAF PLCG2 DNMT3A MDM4
